Paper: PMC8969597
Source: Rummagene, which extracts columns of genes from supplementary tables. Genes are given as human symbols even where the study used another organism, and not in the table's order.

Column: fmicb-13-846770.nxml--Sample_ID
Caption: assay. The results showed that the coincidence rate was 100% compared to real-time qPCR (**Table 5**)  Coincidence rate between the real-time recombinase-aid amplification (RAA) assay and real-time quantitative PCR (qPCR)S1S2S3S4S5S6S7S8S9S10S11S12S13S14S15S16S17S18S19S20S21S22S23S24S25S26S27S28S29S30
Genes (18): FAU PSMD1 RPS13 RPS15 RPS16 RPS17 RPS18 RPS19 RPS20 RPS21 RPS23 RPS24 RPS25 RPS26 RPS27 RPS28 RPS29 RPS5
